Paper: PMC6631446
Gene lists read by software from the paper's tables and supplementary files (Rummagene). Names were converted to human gene symbols, whatever the organism studied; row order is not kept.

Column: 12864_2019_5868_MOESM1_ESM.tsv--genes_derived_from_Orphanet
Caption: results obtained for the external dataset is provided as supplementary material (see Additional file **1**)  External dataset used for PhenPath evaluation. We estimate the performance of PhenPathTOOL in retrieving relevant associations between groups of co-occurring phenotypes and possible causative genes, collecting from Orphanet [37] a blind set consisting of 87 diseases, not included in OMIM nor, consequently, used to build PhenPathDB (see Methods section 5.3 for further details on the dataset). (TSV 23 kb)
Genes (59): ABCC9, ACAN, ACTA1, ANK1, ANKRD11, AP3D1, B2M, BMP2, BRAF, BRCA1, CDH23, CDKN1C, COL11A1, COL17A1, COL2A1, COL7A1, CYP11A1, CYP7A1, DACT1, DNASE1L3, DPYD, DUOX2, EPHB4, ERMARD, FBN1, FERMT1, FOXG1, GATA4, GGCX, GNAS, HBB, HLA-DRA, HNF1A, HNF4A, HNRNPU, KIT, LEMD3, LMNA, LRP5, LYST, MEN1, NSD1, PAH, PHOX2B, PQBP1, PTCH1, PTEN, RPS6KA3, SCN9A, SH2B1, SIM1, SRY, TAB2, TBR1, TPP2, TRAPPC9, TRHR, UCP2, VCP

Column: 12864_2019_5868_MOESM1_ESM.tsv--genes_derived_from_Orphanet_associated_by_PhenPath
Genes (43): ABCC9, ACAN, ACTA1, ANK1, ANKRD11, BMP2, CAV1, CDKN1C, COL11A1, COL17A1, COL2A1, COL7A1, CTLA4, CYP11A1, DACT1, DNASE1L3, DPYD, ERMARD, FBN1, FERMT1, FOXG1, GATA4, HBB, HNF4A, KIT, LMNA, LRP5, LYST, MEN1, NSD1, PAH, PHOX2B, PQBP1, PTCH1, PTEN, PTPN22, RPS6KA3, SCN9A, SIM1, TAB2, TRAPPC9, VCP, WT1
